Paper: PMC12004448
Source: Rummagene, which extracts columns of genes from supplementary tables. Genes are given as human symbols even where the study used another organism, and not in the table's order.

Column: ADHM-14-0-s001.pdf-9-Symbol
Genes (47): ADIPOQ, AIMP1, BMP1, BMP10, BMP2, BMP3, BMP4, BMP5, BMP6, BMP7, C5, CD40LG, CD70, CSF2, CSF3, FAM3B, FASLG, FGF10, GDF15, GDF2, GDF5, GDF9, IFNB1, IFNG, IL10, IL12A, IL12B, IL13, IL15, IL16, IL17A, IL17F, IL18, IL19, IL1A, IL1B, IL1RN, IL2, IL21, IL22, IL23A, IL25, IL27, IL4, IL5, IL6, VEGFD

Column: ADHM-14-0-s001.pdf-10-IL7
Genes (37): ACTB, B2M, CNTF, GAPDH, HPRT1, IL11RA, IL17B, IL20, IL9, INHA, INHBA, INHBB, LIF, LTA, LTB, MIF, MSTN, NAMPT, OSM, PDGFA, RPL13A, SCGB3A1, SPP1, TGFA, TGFB1, TGFB2, TGFB3, THPO, TNF, TNFRSF11B, TNFSF10, TNFSF13B, TNFSF15, TNFSF4, TNFSF9, TXLNA, VEGFA

Column: ADHM-14-0-s001.pdf-11-Unnamed_0
Genes (8): ADIPOQ, GDF2, GDF5, IL16, IL19, THPO, TNFSF14, TXLNA
